Source: Rummagene, which extracts columns of genes from supplementary tables. Genes are given as human symbols even where the study used another organism, and not in the table's order.

Genes (9): ASMT, BDNF, DISC1, DSCAM, FOXP2, HTR2A, RBFOX1, SLC6A3, SLC6A4
Column: v1.xml-Table_1-Gene_Symbol

Genes (10): BDNF, CACNA1C, HTR2A, MAOA, MECP2, RBFOX1, SCN1A, SLC6A3, SLC6A4, UBE3A
Column: v1.xml-Table_3-Gene_Symbol

Paper: PMC6848755
